Paper: PMC7789366
Source: Rummagene, which extracts columns of genes from supplementary tables. Genes are given as human symbols even where the study used another organism, and not in the table's order.

Column: 13293_2020_347_MOESM1_ESM.xlsx-Supp_Table_2_Mouse_gene_exp-Unnamed_9
Caption: TARGET-OS (N = 87) had similar sex distributions with both approximately 55% male (Table **1**)  Additional file 1: Supplemental Figure 1. Overall survival for A. All TARGET-OS cases with survival information and B. TARGET-OS cases with gene expression data and survival information. Supplemental Figure 2. Gene expression in TARGET-OS patients. A. Heatmap of all differentially expressed genes (adj. p-value <0.05) identified between male. Supplemental Figure 3. Survival differences among female TARGET-OS cases with high LM22 M2 macrophage scores. Supplemental Table 1. TARGET osteosarcoma gene expression in males compared to females, ranked by adjusted p-value. Supplemental Table 2. Mouse osteosarcoma gene expression in males compared to females, ranked by adjusted p-value (*indicates gene also found significant differentially expressed by sex in TARGET OS). Supplemental Table 3. Healthy adult osteoblast gene expression in males compared to females, ranked by adjusted p-value (GEO: GSE15678) (*indicates gene also found significant differentially expressed by sex in TARGET OS). Supplemental Table 4. TARGET osteosarcoma Ingenuity Pathway Analysis pathways that differed significantly by sex, ranked by p-value. Supplemental Table 5. Ingenuity Pathway Analysis in mice for pathways that differed significantly by sex, ranked by p-value. Supplemental Table 6. Results from TARGET-OS LM22 analysis. Supplemental Table 7. Results from mouse-OS LM22 analysis. Supplemental Table 8. Top 10 GSEA C7 gene sets ranked by FWER for TARGET-OS females and males. Supplemental Table 9. Top 10 GSEA C7 gene sets ranked by FWER for mouse-OS females and males
Genes (703): CDHR5, GRIN3A, ZKSCAN2, NOL3, HAO1, IFI16, DNAJA2, ABCA1, AREG, ACP3, LANCL1, SHPRH, DLGAP4, METAP1, MAP3K7, DLX2, PLCD4, GPT2, NDRG2, SQSTM1, SLX4IP, FUT9, DYNC2I2, NDUFAF2, FXR2, PPP4R4, DENND2C, NDUFB9, ZNF219, CYSTM1, ZNF628, CEP162, ESPNL, COPRS, RRAGD, ESR1, RANBP9, ZNF587B, EML5, PCDHGA3, HECTD2, SLC29A3, BMAL2, TECPR1, SMIM36, HSPA1A, KCMF1, PARD3, FOXL1, KDM5D, MAP1LC3A, KIF17, WFIKKN1, RIOK2, WNT2B, PSMG4, SLC39A12, PLEKHH1, CA12, PLXNC1, TMED6, ALB, PSMB4, PSMC1, BRINP1, RIOK1, ATXN7L2, ZNF358, PDCL, TULP2, ARRDC4, ALDH5A1, GRINA, PACS1, B3GAT1, KBTBD12, ZNF764, DAPP1, ITPK1, TRAF1, CYP46A1, STAC3, DDX28, PRKAB2, EIF1, AMIGO1, SLC30A3, KRT6A, ZNF747, NEFL, GRK1, LILRA5, ERFE, BCL2A1, DDX3Y, ANGPTL6, GAPDH, ACVR1C, SFTPA1, DGCR6, AGL, DLX1, PPA2, ITK, MRPS30, NETO2, NDST3, CA2, ZNF780A, PYGM, JUND, MTREX, CWC27, ASB14, MRPS27, SIK1, CMA1, URM1, PROB1, FAR1, NAXD, CCNH, ADRM1, NAA35, IRS2, ACTN3, GPAM, OGA, CMYA5, AADAT, PBDC1, SLC25A25, ARK2C, PYHIN1, FCRL1, TMEM63B, CTXN3, SMN1, GSTA5, UTY, EGLN1, ADM, GREM1, PLA2G12A, MMP13, H2BC11, RGS16, RPS20, EIF5B, KDM5C, SPINK5, PVALB, TRIM5, SLC15A5, SOD1, TMPRSS11A, BTC, HSPB8, FUCA2, HJV, GPRC5B, EGR1, DRAP1, EIF3H, MFAP3L, ARC, EGR3, BTBD18, DRC11, C12orf57, FEZ1, SLC6A6, FUT4, PC, NUP42, ECPAS, UBE2I, IL34, TCIM, SLC9A2, LILRA6, SLC16A12, PHKA1, UCP2, C8orf76, DGCR6L, PAIP1, EIF2S3B, ASGR1, ACTA1, CHRM3, OTUD7B, NCK1, PIGR, ZNF552, PYGO2, RGMA, NFKBIZ, KCNJ10, ABT1, CA9, MRPS6, EDC4, TMEM38A, PCBP3, DPPA4, ZDHHC14, GABRB2, RAB4A, ZCCHC13, CABYR, RASD2, SUGP1, ZNF777, NAXE, HGF, GYG1, PSMD4, MSS51, EIF2B2, RNF112, CRY2, AGGF1, BMP5, NOVA1, EIF2S3, ZNF429, TAFA5, FAU, TXNRD3, ADAMTS1, KANK1, MS4A1, CDK9, OCIAD2, ACTN2, GRHL2, SPRY4, CACNG1, MS4A2, RYR1, OFD1, GDPGP1, PRUNE1, STAT6, CPLANE2, TM4SF4, PDLIM3, NANOS1, GLDN, OSBPL6, FOXG1, MAP7D2, HEPACAM2, EFEMP1, SARS1, CD33, VSIG1, SPRY2, HNRNPK, TULP1, SLC5A3, ABCC6, PEX11B, GDF7, RBFOX1, THBS4, S100A14, ABRA, VAT1L, ANKRA2, ING2, SNAP25, FGFRL1, MOV10L1, CIART, TMEM223, KIF2A, TMEM108, EID3, FXR1, MUSK, ZFP91, STK32A, CIB3, POLR3C, AMBN, CEBPB, SMN2, UBE2R2, RBM8A, ASB4, ERBIN, MACROD1, SYT4, BIN1, TATDN1, POC5, SLCO1C1, SERPINI1, MYBPC2, NETO1, DIP2C, FXN, MED10, IFFO1, TMOD4, FAM169A, PPM1A, NOP14, PCSK1, ULK1, PRKCQ, MLLT11, BCAR1, TRIM23, TSHZ1, PEX5L, C9orf43, RAD17, ARFGEF3, TAF5L, SH2D5, UNC45B, CC2D1A, PICK1, KDM6A, MSX1, RHCG, GPR137C, CFL2, CHRNA1, SF3B2, SLC35F4, JUNB, GPBP1, EPB41L4B, CBLN3, SLC2A9, ALPK2, IER3, MEF2D, GTPBP4, NUDT11, RCC2, ANKRD2, FOSB, WASHC5, RTL9, MMP3, PTPN21, MYH14, PPP1R1C, UBXN1, RBM46, SEMA3E, IRF2BP2, DUSP5, SIK3, PHKG1, ABCF2, RTCA, ASB15, BAG6, PDE4B, SREK1IP1, GMPS, PAPPA2, DISP2, ADH5, CDH3, MAP3K20, GPD1, SLC40A1, SNAI3, PHKB, MC5R, BIRC3, TMEM132B, ACER3, COX7C, ZRANB1, TEAD4, CCDC85B, ELF4, ADGRF1, CSNK1E, SLC9B1, ZNF532, RAB24, MT4, DAP3, CNTNAP4, QRFP, DNAJB6, NCK2, PKIA, ETNPPL, TRMT1, TSC2, PSMD7, CCT3, IGF2, PPARGC1B, MCCC2, SPIB, EDN1, PLEK2, UTP15, TEKT1, LVRN, KCTD16, HDAC6, SPINDOC, ERC2, NFATC1, DTNBP1, UBXN6, ZNF324B, METTL21C, SYNM, CPS1, PTPRE, IGHMBP2, DSC3, MORC1, CAGE1, PPP2R1B, SPIC, HS3ST5, JPH3, EVX1, TMEM52, RHOF, GKAP1, CLDN2, NDUFS6, RHBDF1, SHB, TMEM158, TPM3, MED26, CFI, LDB1, COL9A1, CPA3, TNFAIP2, CRYBG1, TIMM29, FOXN2, PHACTR1, SCG2, IRF4, JPH1, GGA2, TMEM183A, BOD1, CYP2S1, CD79B, CHRNA7, ARG1, ADCY8, MYF6, BOD1L2, LEMD2, HOXC12, BTF3, SMNDC1, TAFA2, TMEM8B, DNASE1L3, RAB3C, NUDT3, TM7SF2, PITPNM3, TREML4, LILRB4, FKBP8, C9orf50, SMIM13, ADCY2, CHRFAM7A, KCNQ5, LRRN3, MAFA, CNKSR1, CST6, TRMT9B, SART1, GADD45A, DHRS4L2, NDNF, HADHA, ACKR3, LMO1, HK2, MEIOSIN, HDGF, THAP4, MYL11, ZBTB17, CDKN1A, NSFL1C, JUN, MYLK4, ZNF260, HSD11B1, UBQLN4, GADD45G, FOXC2, BTN1A1, PAK1IP1, ZNF711, CSDE1, EGLN3, GBP6, HNRNPA0, CFAP100, COL4A3, UBE2D3, SHISA7, RBM34, GBE1, PHF20, LILRB5, NADK2, FAM110C, PPP1R14C, RASA1, PLA2G2D, METTL22, SOX4, SLC26A2, ZNF420, HSPA1B, FBXO31, SFTPA2, PPP1R14B, KCNK7, FBXW9, THOC3, KLHL40, COL28A1, TECRL, TCF4, ZXDC, C17orf107, BBS10, STX11, FBXO32, BPI, TECR, ILRUN, NR4A1, HMGA1, SV2C, TMEM161A, ESR2, ANKRD13C, HSP90AB1, ATP8A2, COL2A1, MARCO, GNG3, KRT6C, RPL10A, TNFRSF14, DSG3, TBCA, PIK3C2G, SLC25A44, UBXN2B, ASB2, GUCY2C, ABLIM2, HCN1, ZNF324, TRPC6, KLHL21, MSTO1, KRT6B, ZNF346, DYRK1A, TPTEP2-CSNK1E, AMPD1, PTBP2, AKAP10, COL19A1, SEMA4G, EFNA4, NSMCE2, TPD52L1, LRATD1, GOT2, PLAGL1, PIK3R5, ZNF8, ETV4, HIF1AN, SMTNL2, TDRKH, TCF25, IL6, NPHP1, PSMD6, SULT6B1, RBP1, IER2, PFKM, PEX14, ABHD17B, PPP1R3C, GSAP, DHRS4, YPEL5, RNF43, SMG5, IQCB1, BCHE, MAGEA10, RUNDC3A, DDX54, RRH, HDAC11, POLR2C, RNASEH2A, RTN2, PHLDA1, EPHA8, NRTN, METRN, ZSCAN22, LILRB3, GCNT4, FOS, MSANTD3, COQ2, PRKACA, ANKMY1, ESM1, APOA2, SNX30, SLC9A8, ZNF233, KLF5, CPN1, TRIB1, ENTREP2, MKNK1, SPG7, PRCC, EEF1AKMT3, SLC25A33, RPL8, TDRD1, KRT16, TNFRSF9, PPIL4, DMBT1, GAP43, IL5RA, PARK7, PGR, WNT16, COBLL1, RGS1, SDS, ATN1, ACYP2, SLC16A7, ADAM30, STPG4, WDR74, ZNF180, KIAA1191, MEST, ANKRD23, PABIR2, ADGRL3, TWIST2, TOM1, PACSIN3, AAMDC, SIAH1, ZHX1-C8orf76, SVOP, CLU, MTERF3, CACNA1E, DCST2, RAB42, GHR, VPS72, SYT1, DNAJB1, PRXL2C, GDF3, PRKACB, MAFF, PCSK1N, PCGF2, CARMIL3, CACNA1F

Column: 13293_2020_347_MOESM1_ESM.xlsx-Supp_Table_3_Adult_OB_gene_exp-Unnamed_7
Genes (321): ARSB, USP19, NMNAT3, NLRP4, JUP, H2BC12, TYSND1, HIGD1B, APCDD1L, ADAMTS17, HTRA2, NEUROD4, TMEM31, NXPH1, TSKU, DIO1, TACR1, DDX43, HOXA1, CATSPERT, AP1S2, SEMA4F, SORD, ARHGAP11A, LRP12, TREX2, SLC20A1, KRTAP10-10, CA5B, RNASE6, ABCA3, TXNDC8, GGA1, FAM193A, PLXNA2, KLHL4, SYT4, CHST15, PLXNC1, TRIM62, HNMT, AKR1E2, NCR3LG1, REEP6, TIAM2, WIPF2, EFCAB5, CCDC78, OR4D11, DMGDH, NEK6, SIGLEC5, ARSD, FMNL3, PDZD7, TGFBR2, LMAN2, CENATAC, POLR3E, KRT6C, MKKS, MAP3K8, RGS13, AUH, SAMD14, NKAPL, NR4A3, TFPT, UTY, AP3B2, MMP25, SYNDIG1, ABR, CCDC43, H4C5, ACOT4, PNLDC1, IFITM2, OSBPL10, MTMR12, MT1F, RBFOX2, LTK, GRHL3, OAZ3, DDX54, NAA10, MME, TXLNG, ZNF432, EPHA3, GNAZ, RNF214, WNK1, RBMS2, PDSS2, BHMT2, GRIPAP1, KDM6A, SPMIP5, KBTBD11, IL25, RNF212, GEMIN4, SORBS2, L2HGDH, MICAL1, EPB41L3, RGS16, TBC1D8B, ZNF554, OR10G4, HPS6, STK33, GTPBP8, EDARADD, ENTPD6, MSLN, FGF19, SIMC1, CSN3, CFHR3, THSD1, MCCC2, ILKAP, ACSBG1, ACKR1, PILRA, BICD1, SAMD4B, GATA4, LNPEP, SYAP1, NLGN4X, SPESP1, COIL, EIF2S3, MAD2L2, MELTF, FHL1, TIAM1, GRK6, ENG, ADGRL2, PTX4, MFAP1, ADD3, ZRSR2, SYNGR2, TFPI, PNPLA4, SMC1A, LMO1, NPFFR2, BCL2L12, PDE6B, NOTCH4, DDX3X, DCLRE1C, PGA5, RASL11B, OR8K1, SEMA5A, ZNF467, ADAT2, PXMP2, GUCD1, C1QTNF4, PNMA8A, HS3ST3A1, SLC25A31, ABCA8, NRDE2, SLC34A2, ODAD2, TXNDC16, TIMP3, OR8H2, ARHGAP35, TRAPPC2, CHST6, MECOM, ZNF365, S100A8, SFXN2, SLC15A3, AGPAT1, ARHGAP22, LAGE3, THAP12, WDR72, ACSS1, NKX6-1, EHHADH, PDK3, DPYD, ZFP64, CTHRC1, EYA2, MATCAP2, ERI2, OR5W2, TNFRSF10A, ALG13, PKIA, PRKCI, PITPNA, FUCA1, AASDH, ZNF154, GRID1, JAKMIP2, ZNF382, BRI3BP, OR51A4, PSMF1, DNAJC12, PCSK2, CD99, CTDP1, TLR8, ACAN, GNG7, IFITM3, MAP3K20, ACER3, TLCD4, CGB2, POMC, OFD1, PIGV, DNAJC13, FKBP14, TFAP2A, LGI1, MMP2, OR5K2, WFIKKN1, CABLES2, USP9X, JRKL, MARCHF8, SH3YL1, H4C8, VEGFB, USP2, LAMA5, SYTL2, SPAG9, PCGF6, ERCC1, ZFX, ITGB3BP, PBX4, FAHD2B, SIM2, CCL23, AFAP1L2, TARP, HYAL2, PHLDA1, SLC7A2, IL18BP, NEBL, COQ10A, BARHL2, TDRD10, TAS2R9, FZD7, RPSA2, SH3BP5, PUDP, COPS4, RBBP7, IL2, C1orf115, OR9G1, CPA5, SHC1, SERPINB11, GPANK1, MTIF2, H2AC6, CD46, SART3, POLR3K, C19orf12, AURKC, MSR1, AGL, L1CAM, ESYT2, TTC39C, UBA1, SIPA1L2, EVC, DNAJC10, GPRC5C, GEMIN8, PTK2, LDLRAD1, PTPRG, CTPS2, DEGS2, FAM151B, PKNOX2, EIF1AX, ARIH2, INPP5J, UBE2G1, NAA35, YIPF2, PANK2, UBE3B, C14orf180, ELMO1, LYPD5, YWHAZ, GK, KRT222, LRP1

Column: 13293_2020_347_MOESM1_ESM.xlsx-Supp_Table_3_Adult_OB_gene_exp-Unnamed_9
Genes (314): SYAP1, SLC7A2, PSMF1, TFAP2D, SLC20A1, BARHL2, FMNL3, SYTL2, KRTAP10-10, ADD3, JRKL, CD46, USP9X, AP1S2, ILKAP, SLC34A2, REEP6, SLC15A3, FAM193A, GRK6, SFXN2, POMC, CSN3, MMP25, CPA5, SLC25A31, FAM151B, YIPF2, MICAL1, PGA5, OFD1, FUCA1, GNG7, AKR1E2, ERI2, PITPNA, CCDC78, TIMP3, FZD7, DCLRE1C, RNF214, ACSBG1, ZRSR2, EIF1AY, NEBL, SHC1, ADAT2, ENTPD6, GNAZ, H2BC12, CFHR3, IL18BP, MMP2, PUDP, CTHRC1, PHLDA1, TLCD4, TACR1, GTPBP8, SAMD4B, CHST6, ABCA3, NAA10, PIGV, OR8H2, TIAM1, H4C8, MAD2L2, SEMA5A, ZNF554, TXNDC8, SIMC1, TGFBR2, MAP3K8, RASL11B, TSKU, TNFRSF10A, NKAPL, PKNOX2, HOXA1, MSR1, LAGE3, TMEM31, PDSS2, UBA1, PBX4, ADAMTS17, NAA35, MAP3K20, CGB2, KDM6A, WDR72, ACSS1, LYPD5, TDRD10, IL25, ADGRL2, ARIH2, LRP1, TRAPPC2, L1CAM, MKKS, RPS4Y1, SEMA4F, ARHGAP35, MSLN, CATSPERT, HTRA2, SYNGR2, FGF19, PNPLA4, EIF1AX, EFCAB5, NRDE2, TRIM62, HYAL2, C1orf115, GUCD1, GRHL3, SYNDIG1, RPS4X, ERCC1, CTPS2, NXPH1, EHHADH, NLRP4, BCL2L12, NEK6, C19orf12, NMNAT3, COPS4, MTMR12, STK33, MT1F, LGI1, ACER3, NCR3LG1, CA5B, GK, SORBS2, TYSND1, TFAP2A, OSBPL10, PKIA, PCSK2, SAMD14, CD5L, PNLDC1, DNAJC12, TXLNG, DNAJC10, BICD1, SART3, VEGFB, KRT222, ARSD, DEGS2, DDX43, AUH, PLXNC1, RNASE6, GEMIN4, PTPRG, ARHGAP22, TMSB4Y, HS3ST3A1, SH3YL1, AGL, GEMIN8, TREX2, AP3B2, IFITM3, ODAD2, ZNF467, GRIPAP1, ABCA8, NR4A3, MATCAP2, OR2Z1, FHL1, LTK, UBE3B, NEUROD4, PTK2, NLGN4X, SIM2, H4C5, POLR3K, SPAG9, AFAP1L2, ACKR1, COQ10A, KLHL4, LMAN2, TBC1D8B, ALG13, RGS13, GRID1, EYA2, CEACAM20, OR51A4, CHST15, SH3BP5, PCGF6, PDZD7, THSD1, H2AC6, DDX3X, NLGN4Y, AURKC, DDX3Y, MELTF, OR5K2, APCDD1L, ZNF382, PANK2, MFAP1, ELMO1, WIPF2, RBBP7, WNK1, LNPEP, JUP, OR4D11, NKX6-1, EPHA3, OAZ3, ENG, ACAN, LDLRAD1, ZFX, SORD, HNMT, UBE2G1, WFIKKN1, FKBP14, USP2, ZFP64, BRI3BP, KDM5C, KCNE3, BHMT2, MME, HEPH, EVC, PRKCI, COIL, SYT4, HIGD1B, PDK3, JAKMIP2, PILRA, USP19, LRP12, DIO1, PDE6B, ZNF154, IL2, IFITM2, SIPA1L2, MECOM, EPB41L3, TIAM2, MTIF2, DMGDH, TLR8, LAMA5, ZNF432, ARSB, CCDC43, FAHD2B, LMO1, EIF2S3, USP9Y, ITGB3BP, RNF212, ACOT4, CABLES2, CD99, ESYT2, RBMS2, SMC1A, KDM5D, S100A8, TTC39C, ZFY, OR10G4, TXNDC16, GPRC5C, PLXNA2, OR5W2, UTY, PTX4, NPFFR2, INPP5J, DDX54, SERPINB11, TFPI, THAP12, AASDH, STS, EDARADD, SPESP1, HPS6, RGS16, SPMIP5, PXMP2, L2HGDH, DNAJC13, DPYD, YWHAZ, PNMA8A, KRT6C, GGA1

Column: 13293_2020_Article_347.nxml--Gene
Caption: 4 out of 359 identified pathways. Top pathways were immune related including Th1 and Th**2**  Ingenuity pathway analysis BioProfiler results showing genes significantly differentially expressed by sex in TARGET-OS that have existing chemotherapies for other cancersACHEC3CD3DCD3ECDK4CEACAM5CHRNA7CYP19A1FCGR3A/FCGR3BFLT3FSHRHTR3BICOSIL5KCNC1KCND2LCKMUC16PLA2G2AROS1TGFB2TNFRSF8TP53TUBB4A
Genes (23): CHRNA7, KCNC1, TP53, CD3D, CD3E, PLA2G2A, TGFB2, ACHE, FLT3, TUBB4A, CYP19A1, ICOS, FSHR, TNFRSF8, HTR3B, LCK, ROS1, IL5, CEACAM5, C3, CDK4, KCND2, MUC16
